Paper: PMC11834323
Source: Rummagene, which extracts columns of genes from supplementary tables. Genes are given as human symbols even where the study used another organism, and not in the table's order.

Column: 12986_2025_909_MOESM1_ESM.docx-0-Custom_designed_primer_and_TaqMan_probe_sequences
Genes (8): PRKN, HMBS, NDUFA1, SLC2A1, RPLP0, MSTN, MAP1LC3B, SLC2A4
